Paper: PMC4574349
Source: Rummagene, which extracts columns of genes from supplementary tables. Genes are given as human symbols even where the study used another organism, and not in the table's order.

Column: 12974_2015_Article_399.nxml--Unnamed_0
Caption: No significant differences in cerebellar cytokine levels were observed in DBA/**2**  Cerebellar cytokine levels across age and strainFGF-2IFN-γIL-1αIL-1βIL-2IL-4IL-5IL-6IL-10IL-13IL-12IL-17KCMCP-1MIGMIP-1αTNF-α
Genes (11): IL10 IL17A FGF2 IL4 CCL2 IL5 IL2 IL13 CALCA CXCL9 IL6
